Source: Rummagene, which extracts columns of genes from supplementary tables. Genes are given as human symbols even where the study used another organism, and not in the table's order.

Genes (12): DEPP1, IRF4, DLL4, KLF2, IGFBP3, ZAP70, ARL4C, GAPDH, PFKFB4, S1PR1, MYC, KIF21B
Column: elife-19432-supp1.xlsx-Sheet1-Gene
Caption: Includes qPCR primer sequences and UPL probe numbers for RT-qPCR experiments described in the manuscript

Paper: PMC4945150
